Paper: PMC6781567
Gene lists read by software from the paper's tables and supplementary files (Rummagene). Names were converted to human gene symbols, whatever the organism studied; row order is not kept.

Column: ol-18-05-5185.nxml--Gene_symbol
Caption: The names, abbreviations and functions for each of these hub genes are summarized in **Table I**  Full name, abbreviation and function of 17 hub genes with node degree ≥10TYMSCCNB2RFC4BIRC5GAPDHCKS1BMCM6EZH2PTTG1CDK4TPX2PRC1CKS2CDC45KPNA2NCAPGUBE2S
Genes (17): BIRC5, CCNB2, CDC45, CDK4, CKS1B, CKS2, EZH2, GAPDH, KPNA2, MCM6, NCAPG, PRC1, PTTG1, RFC4, TPX2, TYMS, UBE2S
